Paper: PMC10982990
Gene lists read by software from the paper's tables and supplementary files (Rummagene). Names were converted to human gene symbols, whatever the organism studied; row order is not kept.

Column: EMS195999-supplement-Table_S1.xlsx-Genes_for_GRC-Table_S1_Detection_of_SCLC_and_classification_by_GRC_related_to_Figure_1
Genes (181): ADCY7 ALDH1A1 ALK ANO7 ANXA4 ARHGAP15 ARHGAP30 ARHGEF38 ASCL1 ASCL2 ATOH7 BCL3 BLNK BTN2A2 C1QL1 CA8 CACNA1A CADPS2 CAMK2N2 CASP1 CASP10 CASP4 CCDC69 CCR2 CCR5 CD2 CD53 CD74 CD96 CEACAM5 CHD7 CHGA CHRNA3 CNKSR3 CPE CPLX2 CPVL CSF2RB CTSS CXCR6 CXXC4 CYBB DDC DGKB DOK2 EFNA4 EFNB1 ELAVL4 ELF1 EMP3 ETS2 EVI2A EXTL3 FAM124A FAM131A FAM78A FBLN7 FGL2 FNDC5 FOXA2 FZD7 GCH1 GFI1B GIMAP2 GIMAP4 GIMAP7 GJB1 GLI2 GNAO1 GRIK3 GRP HABP2 HCN2 HLA-DMA HLA-DMB HLA-DRA HSH2D HUNK ICA1 ICOS ID2 IL10RA IL2RB IL2RG INSM1 IRAG2 ISL1 ITGAL ITK JAK3 JAKMIP2 KCNF1 KCNH6 KCNK3 KCNMB2 KLF4 KLHL6 LCN15 LCP2 LDLRAP1 MAP2 MAT2B MDGA1 MGAT4C MMP24 MPEG1 MYC NCALD NELL1 NEUROD1 NHLH1 NLRC3 NRXN1 OTULINL P2RY10 PCDH8 PCSK1 PCSK2 POF1B POU2AF2 POU2F3 PPARD PREX1 PRIMA1 PRKX PRUNE2 PTAFR PTPN22 PTPN7 PTPRC PTPRN2 RAB11FIP1 RARG RASAL3 RBFOX3 REST RFX2 RGL1 RGS17 RGS7 RILPL2 RIMKLA RNF133 RNF148 RTBDN SASH3 SCG2 SCN2A SCN3A SEC11C SELPLG SEMA6A SEZ6L SH2D2A SH2D3A SHF SLAMF1 SLC17A6 SLFN12L SMO SMPD3 SNX20 SOX9 SSTR2 ST8SIA5 STX19 SYT1 SYT4 TCERG1L TEC TFF3 TIGIT TIPE2 TNFRSF1B TRIM9 UNC80 VAV1 VWA5B2 WIPF1 WNT11 ZNF217

Column: EMS195999-supplement-Table_S2.xlsx-Tumor_specimen-Table_S2_Differential_expression_of_genes_involved_in_epigenetic_processes_related_to_Figure_2; EMS195999-supplement-Table_S2.xlsx-Cell_lines-Table_S2_Differential_expression_of_genes_involved_in_epigenetic_processes_related_to_Figure_2
Genes (73): ASH1L CARM1 DNMT1 DNMT3A DNMT3B DOT1L EHMT1 EHMT2 EZH1 EZH2 HR JMJD6 KDM1A KDM2A KDM2B KDM3A KDM3B KDM4A KDM4B KDM4C KDM4D KDM4E KDM5A KDM5B KDM5C KDM5D KDM6A KDM6B KDM7A KDM8 KMT2A KMT2B KMT2C KMT2D KMT2E KMT5A KMT5B KMT5C MAT1A MAT2A MAT2B NSD1 NSD2 NSD3 PHF2 PHF8 PRDM12 PRDM16 PRDM2 PRDM5 PRDM8 PRDM9 PRMT1 PRMT5 PRMT6 RIOX1 RIOX2 SETD1A SETD1B SETD2 SETD7 SETDB1 SETDB2 SETMAR SMYD1 SMYD2 SMYD3 SUV39H1 SUV39H2 TET1 TET2 TET3 UTY
